Paper: PMC8140526
Source: Rummagene, which extracts columns of genes from supplementary tables. Genes are given as human symbols even where the study used another organism, and not in the table's order.

Column: medscimonit-27-e930025.nxml--Gene_symbol
Caption: for TNBC patients using the LASSO algorithm. The features of 5-DMSs are shown in **Table 3**  General information of the 5 differentially methylated sitesTGFBR2EIF4EBP1FOSBBCL2A1ADRB2
Genes (78): HSPB7, FOSB, CHI3L1, TNS1, ISG15, FGF1, MOCS1, AKAP12, SMYD1, DTX1, NCCRP1, ZBP1, ADAMTS5, KCNK5, IL21R, LAD1, DIXDC1, LY6D, PLAAT5, RBM24, CD7, TGFBR2, SLC4A4, KLK6, FSCN1, ASCL2, IGFBP6, ARL9, TTYH3, LAG3, MYCN, BCL2A1, LGI4, IL32, HIF3A, ADRB2, COL2A1, RCOR2, RASD2, GDF10, GCNT4, TIGIT, PODXL2, MAPK15, EIF4EBP1, CDO1, RAPGEF3, SLC6A9, SCN4B, NTN4, CENPF, TBX15, IRF7, AHNAK, S100P, SCD, KCNIP2, GJB2, SDC1, SLC2A6, NMUR1, GINS2, IL1R2, HRC, SLC16A3, CENPW, PI16, VWF, VAX2, S100A14, SOX17, GFUS, ARHGEF15, FOXP3, CXCL9, TPO, GRHL3, GJB3

Column: medscimonit-27-e930025.nxml--Gene
Caption: for TNBC patients using the LASSO algorithm. The features of 5-DMSs are shown in **Table 3**  General information of the 5 differentially methylated sitesTGFBR2EIF4EBP1FOSBBCL2A1ADRB2
Genes (5): BCL2A1, EIF4EBP1, ADRB2, TGFBR2, FOSB
